Paper: PMC11144995
Gene lists read by software from the paper's tables and supplementary files (Rummagene). Names were converted to human gene symbols, whatever the organism studied; row order is not kept.

Column: oyae011_suppl_supplementary_tables_1-4.docx-2-Patient_Characteristics
Genes (31): TET2, KRAS, FGFR2, CHEK2, CDK6, TP53, MDM2, STK11, ATM, PIK3CA, BRAF, MYC, BRCA2, CCNE1, ERBB2, CDKN2B, BAP1, ARID1A, GATA6, RB1, KDM6A, CDKN2A, U2AF1, ERBB3, AXL, GNAS, IDH1, SMAD4, FGF19, AKT1, NRAS

Column: oyae011_suppl_supplementary_tables_1-4.docx-3-Pancreatic_Cancer
Genes (5): CDKN2A, CCNE1, MYC, ARID1A, U2AF1
